Source: Rummagene, which extracts columns of genes from supplementary tables. Genes are given as human symbols even where the study used another organism, and not in the table's order.

Genes (12): CDK2 ERBB3 FTO IKZF4 IL1R1 IL33 IRF1 PMEL RAB5B RPS26 SUOX TPD52L3
Column: dgaf276.nxml-Table_2-Gene; dgaf276.nxml-Table_2-Gene_Name

Genes (5): CDK2 ERBB3 FTO IL1R1 PMEL
Column: dgaf276.nxml-Table_3-Nearest_Gene

Paper: PMC12342372
